Gene lists read by software from the paper's tables and supplementary files (Rummagene). Names were converted to human gene symbols, whatever the organism studied; row order is not kept.

Genes (8): C1orf52 FLOT1 FMN2 MAGI2 MRAS POU6F1 SCRT2 TTC17
Column: kepi-10-11-1099797.nxml--Unnamed_9
Caption: and examined the difference in longitudinal Δβ between affected twins and their unaffected co-twin. **Table 3**  The top ranked CpG sites that show changes in DNA methylation levels between ages 5 and age 10 in the monozygotic twins discordant for psychotic symptoms at age 12AHI1WDR53STAT1MAP3K7IP2ZFR2STX7IL1F5STOML2TSPAN18LTBP1PRKACABNIP3LSLC45A4

Genes (13): AHI1 BNIP3L IL36RN LTBP1 PRKACA SLC45A4 STAT1 STOML2 STX7 TAB2 TSPAN18 WDR53 ZFR2
Column: kepi-10-11-1099797.nxml--Illumina_Gene_Annotation

Paper: PMC4867769
